Paper: PMC6667451
Gene lists read by software from the paper's tables and supplementary files (Rummagene). Names were converted to human gene symbols, whatever the organism studied; row order is not kept.

Column: 41598_2019_47444_MOESM1_ESM.docx-1-Gene
Caption: (POU5F1), KLF4, MYC, NANOG, LIN28, and SV40L T antigen) EBNA-based episomal system (Supplementary Fig. **S1**)  Supplementary Materials
Genes (8): MMP3, IL6, MMP2, TREM2, TBR1, PROX1, NKX2-1, TNF

Column: 41598_2019_Article_47444.nxml--Gene_Name
Caption: group, three independent biological replicates were analyzed. An average of 15,731 genes of the **2**  Microglia immunophenotype suggests differences in immune vigilance for D-MG and MG groupsInterferon pathwaySTAT1STAT4OAS1IFIT2PLSCR1IFITM3SIGLEC familySIGLEC1SIGLEC11SIGLEC14SIGLEC5SIGLEC16SIGLEC15SIGLEC10SIGLEC6SIGLEC9Activating membersTREM1CD300LBCD300LFInhibitory membersCD200CD300ACD47CD200R1SIRPACD22
Genes (24): SIGLEC16, IFIT2, CD300LB, IFITM3, STAT1, OAS1, CD300LF, CD22, SIGLEC5, SIGLEC14, STAT4, CD300A, SIRPA, SIGLEC10, SIGLEC11, SIGLEC15, SIGLEC6, CD200R1, CD47, CD200, SIGLEC1, TREM1, SIGLEC9, PLSCR1

Column: 41598_2019_47444_MOESM4_ESM.xlsx-Sheet1-ID_GO_0031012_Name_extracellular_matrix; 41598_2019_47444_MOESM4_ESM.xlsx-Sheet1-Unnamed_1
Caption: and genes related to neural degeneration (similar to Haenseler et al., 2017 with 2D co-culture**3**)  Supple Spreadsheet 3
Genes (69): MFGE8, CRISPLD2, COL15A1, LAMC1, EFEMP2, LAMB1, LMCD1, CCBE1, FBLN1, MGP, COL6A1, CPZ, LAMA1, FREM2, COL14A1, CST3, ADAMTS18, MATN2, COL3A1, SLIT3, NID2, COL9A3, PCOLCE, SPON2, LUM, POSTN, PLSCR1, COL4A1, BMP4, SLPI, TGFB2, BMP1, COL6A2, ADAMTS1, LGALS3BP, FGFR2, AEBP1, SERPINF1, EFEMP1, ADAMTS19, LAMB2, CCDC80, COL1A2, LAMA2, COL18A1, FMOD, ITGA6, MMP14, DCN, ADAMTSL4, FBLN5, RELN, EGFL6, EDIL3, OLFML2A, DSP, NPNT, COL1A1, FRAS1, VTN, COL8A2, SPARC, COL5A2, ADAMTSL5, SLIT2, SMOC2, TGFBR3, TFPI2, COL21A1

Column: 41598_2019_47444_MOESM2_ESM.xlsx-Top100-GeneName
Caption: The RNA sequencing analysis (RNA-Seq) on the MG and the D-MG groups (4:**1**)  Supple Spreadsheet 1
Genes (99): ENO1, MSI1, SBK1, SYNPO2, ITGA6, PDK1, ADGRG1, PHF21B, DPP4, COL8A2, ADM, PARM1, LAMB1, TUBB3, DPYSL4, COL21A1, TMEM98, BNC1, STC2, DDIT4, KCNQ2, SYT1, PAX6, WNT7B, PGK1, BNIP3, MAP6, KIF5C, FRZB, FAM219A, ATP1A3, MAP2, INA, POU3F2, N4BP3, CPZ, PFKFB4, OGFRL1, SLC7A7, NEFM, NPNT, HILPDA, GBE1, MAPT, PDZD4, PFKFB3, GPC2, APC2, GPI, DUSP8, CXCR4, NELL2, ZIC2, NNAT, FREM2, CRMP1, ENPP2, COBLL1, GPM6B, ID4, CLMP, TTYH1, EZR, PODXL, IGFBP2, KIF1A, PNMA2, ENO2, SEMA3E, TAF9B, DSC3, NR2F1, STC1, BHLHE40, RAB3A, KDM3A, BMP4, HK2, ELAVL3, RELN, SOX11, SYT11, ARK2C, TUBB2B, MYRF, DTNA, ATCAY, DPYSL5, CACNG7, RAB6B, BNIP3L, DLL1, TRIM9, GNAO1, PRR36, SOX2, DCC, BMP7, SLC40A1
